Paper: PMC5685192
Source: Rummagene, which extracts columns of genes from supplementary tables. Genes are given as human symbols even where the study used another organism, and not in the table's order.

Column: NIHMS905235-supplement-supp_table8.xlsx-Suppl_Table_8-Gene_name; NIHMS905235-supplement-supp_table9.xlsx-Suppl_Table_9-Gene_name
Genes (160): ABCB7, ACOT9, AIFM1, AP1S2, APOO, ARAF, ARHGAP4, ARMCX2, ARMCX4, ARMCX5, ARSD, ASMTL, ATG4A, ATP11C, ATP6AP1, ATP6AP2, ATP7A, ATRX, BEX4, BTK, C1GALT1C1, CCNQ, CD99, CD99L2, CDK16, CDKL5, CENPI, CHM, CLIC2, CSF2RA, CSTF2, CXorf38, CYBB, CYSLTR1, DHRSX, DIAPH2, DNASE1L1, DOCK11, EBP, EIF1AX, EIF2S3, ELF4, ELK1, EMD, ENOX2, ERCC6L, FAM3A, FHL1, FLNA, FTSJ1, G6PD, GDI1, GLA, GPKOW, GPR174, GRIPAP1, GSPT2, GTPBP6, HAUS7, HCFC1, HDAC8, HTATSF1, HUWE1, IDS, IGBP1, IL3RA, INTS6L, IRAK1, KDM5C, KDM6A, KIF4A, KLF8, KRABD4, LAGE3, LAMP2, MAGED1, MAGED2, MAP7D3, MED14, MMGT1, MPP1, MSL3, MTMR1, NXT2, OFD1, OGT, P2RY8, PABIR2, PDHA1, PDK3, PGRMC1, PHF6, PHF8, PIN4, PIR, PJA1, PLCXD1, PLS3, PORCN, PPP2R3B, PRKX, PRPS2, PSMD10, PUDP, RAB39B, RBBP7, RBM3, RBM41, RBMX, RBMX2, RLIM, RP2, RPA4, RPL10, RPL36A, RPL39, RTL5, RTL8C, SASH3, SCML2, SH3KBP1, SLC25A43, SLC25A5, SLC25A6, SLC38A5, SLC9A6, SNX12, SPIN2B, STAG2, STARD8, TBC1D25, TBL1X, TCEAL3, THOC2, TIMP1, TLR7, TMEM187, TRAPPC2, TRMT2B, TSPYL2, TSR2, TXLNG, UBA1, UBL4A, UPRT, USP11, USP9X, VCF2, WDR44, WWC3, XIAP, ZBED1, ZBTB33, ZC4H2, ZFX, ZNF275, ZNF280C, ZNF41, ZNF711, ZNF75D

Column: NIHMS905235-supplement-supp_table2.xlsx-Suppl_Table_2-Gene_name
Genes (800): ABCB7, ABCD1, ACE2, ACOT9, ACSL4, ACTRT1, ADGRG2, ADGRG4, AFF2, AGTR2, AIFM1, AKAP14, AKAP17A, AKAP4, ALAS2, ALG13, AMELX, AMER1, AMMECR1, AMOT, ANOS1, AP1S2, APEX2, APLN, APOO, APOOL, AR, ARAF, ARHGAP36, ARHGAP4, ARHGAP6, ARHGEF6, ARHGEF9, ARL13A, ARMCX1, ARMCX2, ARMCX3, ARMCX4, ARMCX5, ARMCX6, ARR3, ARSD, ARSF, ARSH, ARSL, ARX, ASB11, ASB12, ASB9, ASMT, ASMTL, ATG4A, ATP11C, ATP1B4, ATP2B3, ATP6AP1, ATP6AP2, ATP7A, ATRX, ATXN3L, AVPR2, AWAT1, AWAT2, BCAP31, BCLAF3, BCOR, BCORL1, BEND2, BEX1, BEX2, BEX3, BEX4, BEX5, BGN, BMP15, BMX, BRCC3, BRS3, BRWD3, BTK, C1GALT1C1, CA5B, CACNA1F, CAPN6, CASK, CBLL2, CCDC120, CCDC160, CCDC22, CCNB3, CCNQ, CD40LG, CD99, CD99L2, CDK16, CDKL5, CDX4, CENPI, CEP290, CETN2, CFAP47, CFP, CHIC1, CHM, CHRDL1, CHST7, CITED1, CLCN4, CLCN5, CLDN2, CLIC2, CLTRN, CMC4, CNGA2, CNKSR2, COL4A5, COL4A6, COX7B, CPXCR1, CRLF2, CSAG1, CSF2RA, CSTF2, CT45A1, CT45A2, CT45A3, CT45A5, CT45A6, CT47A1, CT47A10, CT47A11, CT47A12, CT47A2, CT47A3, CT47A4, CT47A5, CT47A6, CT47A7, CT47A8, CT47A9, CT47B1, CT55, CT83, CTAG1A, CTAG1B, CTAG2, CTPS2, CUL4B, CXCR3, CXorf38, CXorf49, CXorf49B, CXorf51A, CXorf51B, CXorf58, CXorf65, CXorf66, CYBB, CYLC1, CYSLTR1, DACH2, DCAF12L1, DCAF12L2, DCAF8L1, DCAF8L2, DCX, DDX3X, DDX53, DGAT2L6, DHRSX, DIAPH2, DIPK2B, DKC1, DLG3, DMD, DMRTC1, DMRTC1B, DNAAF6, DNASE1L1, DOCK11, DRP2, DUSP21, DUSP9, DYNLT3, EBP, EDA, EDA2R, EFHC2, EFNB1, EGFL6, EIF1AX, EIF2S3, ELF4, ELK1, EMD, ENOX2, EOLA1, EOLA2, ERAS, ERCC6L, ESX1, ETDB, EZHIP, F8, F8A1, F8A2, F8A3, F9, FAAH2, FAM120C, FAM133A, FAM156A, FAM156B, FAM199X, FAM236A, FAM3A, FAM47A, FAM47B, FAM47C, FAM50A, FAM9A, FAM9B, FAM9C, FANCB, FATE1, FGD1, FGF13, FGF16, FHL1, FLNA, FMR1, FMR1NB, FOXO4, FOXP3, FOXR2, FRMD7, FRMPD3, FRMPD4, FTHL17, FTSJ1, FUNDC1, FUNDC2, G6PD, GAB3, GABRA3, GABRE, GABRQ, GAGE1, GAGE10, GAGE12B, GAGE12C, GAGE12D, GAGE12E, GAGE12F, GAGE12G, GAGE12H, GAGE12I, GAGE12J, GAGE13, GAGE2A, GAGE2B, GAGE2C, GAGE2D, GAGE2E, GATA1, GCNA, GDI1, GDPD2, GEMIN8, GJB1, GK, GLA, GLOD5, GLRA2, GLUD2, GNG5B, GNL3L, GPC3, GPC4, GPKOW, GPM6B, GPR101, GPR119, GPR143, GPR173, GPR174, GPR34, GPR50, GPR82, GPRASP1, GPRASP2, GPRASP3, GRIA3, GRIPAP1, GRPR, GSPT2, GTPBP6, GUCY2F, GYG2, H2AB1, H2AB2, H2AB3, H2AP, H2BW1, H2BW2, HAUS7, HCCS, HCFC1, HDAC6, HDAC8, HDX, HEPH, HMGB3, HMGN5, HNRNPH2, HPRT1, HS6ST2, HSD17B10, HSFX1, HSFX2, HTATSF1, HTR2C, HUWE1, IDH3G, IDS, IGBP1, IGSF1, IKBKG, IL13RA1, IL13RA2, IL1RAPL1, IL1RAPL2, IL2RG, IL3RA, IL9R, INTS6L, IQSEC2, IRAK1, IRS4, ITGB1BP2, ITIH6, ITM2A, JADE3, KCND1, KCNE5, KDM5C, KDM6A, KIAA1210, KIF4A, KLF8, KLHL13, KLHL15, KLHL34, KLHL4, KRABD4, L1CAM, LAGE3, LAMP2, LANCL3, LAS1L, LDOC1, LHFPL1, LONRF3, LPAR4, LRCH2, LUZP4, MAGEA1, MAGEA10, MAGEA11, MAGEA12, MAGEA2, MAGEA2B, MAGEA3, MAGEA4, MAGEA6, MAGEA8, MAGEA9, MAGEA9B, MAGEB1, MAGEB10, MAGEB16, MAGEB17, MAGEB18, MAGEB2, MAGEB3, MAGEB4, MAGEB5, MAGEB6, MAGEC1, MAGEC2, MAGEC3, MAGED1, MAGED2, MAGED4, MAGED4B, MAGEE1, MAGEE2, MAGEH1, MAGIX, MAGT1, MAMLD1, MAOA, MAOB, MAP3K15, MAP7D2, MAP7D3, MBNL3, MBTPS2, MCF2, MCTS1, MECP2, MED12, MED14, MID1, MID1IP1, MID2, MMGT1, MORC4, MORF4L2, MOSPD1, MOSPD2, MPP1, MSL3, MSN, MTCP1, MTM1, MTMR1, MTMR8, MXRA5, NAA10, NALF2, NAP1L2, NAP1L3, NCBP2L, NDP, NDUFA1, NDUFB11, NEXMIF, NHS, NHSL2, NKAP, NKRF, NLGN3, NLGN4X, NONO, NOX1, NR0B1, NRK, NSDHL, NUDT10, NUDT11, NUP62CL, NXF2, NXF2B, NXF3, NXT2, NYX, OCRL, OFD1, OGT, OPHN1, OPN1LW, OPN1MW, OPN1MW2, OR13H1, OTC, OTUD5, OTUD6A, P2RY10, P2RY4, P2RY8, PABIR2, PABIR3, PABPC1L2A, PABPC1L2B, PABPC5, PAGE1, PAGE2, PAGE2B, PAGE3, PAGE4, PAGE5, PAK3, PASD1, PBDC1, PCDH11X, PCDH19, PCSK1N, PCYT1B, PDHA1, PDK3, PDZD11, PDZD4, PFKFB1, PGAM4, PGK1, PGRMC1, PHEX, PHF6, PHF8, PHKA1, PHKA2, PIGA, PIM2, PIN4, PIR, PJA1, PLAC1, PLCXD1, PLP1, PLP2, PLS3, PLXNA3, PLXNB3, PNCK, PNMA3, PNMA5, PNMA6A, PNPLA4, POF1B, POLA1, PORCN, POU3F4, PPEF1, PPP1R3F, PPP2R3B, PQBP1, PRAF2, PRDX4, PRICKLE3, PRKX, PRPS1, PRPS2, PRR32, PRRG1, PRRG3, PSMD10, PTCHD1, PUDP, PWWP3B, RAB33A, RAB39B, RAB40A, RAB40AL, RAB41, RAB9A, RAB9B, RADX, RAI2, RAP2C, RBBP7, RBM10, RBM3, RBM41, RBMX, RBMX2, RBMXL3, RENBP, REPS2, RGN, RHOXF1, RHOXF2, RHOXF2B, RIBC1, RIPPLY1, RLIM, RNF113A, RNF128, RP2, RPA4, RPGR, RPL10, RPL36A, RPL36A-HNRNPH2, RPL39, RPS4X, RPS6KA3, RPS6KA6, RRAGB, RS1, RTL3, RTL4, RTL5, RTL8A, RTL8B, RTL8C, RTL9, S100G, SAGE1, SASH3, SAT1, SATL1, SCML1, SCML2, SERPINA7, SERTM2, SH2D1A, SH3BGRL, SH3KBP1, SHOX, SHROOM2, SHROOM4, SLC10A3, SLC16A2, SLC25A14, SLC25A43, SLC25A5, SLC25A53, SLC25A6, SLC35A2, SLC38A5, SLC6A14, SLC6A8, SLC7A3, SLC9A6, SLC9A7, SLITRK2, SLITRK4, SMARCA1, SMC1A, SMIM10, SMIM9, SMPX, SMS, SNX12, SOWAHD, SOX3, SPACA5, SPACA5B, SPANXA1, SPANXA2, SPANXB1, SPANXC, SPANXD, SPANXN1, SPANXN2, SPANXN3, SPANXN4, SPANXN5, SPIN2A, SPIN2B, SPIN3, SPIN4, SPRY3, SRPK3, SRPX, SRPX2, SSR4, SSX1, SSX2, SSX2B, SSX3, SSX4, SSX4B, SSX5, SSX7, STAG2, STARD8, STEEP1, STK26, STS, SUV39H1, SYAP1, SYN1, SYP, SYTL4, SYTL5, TAB3, TAF1, TAF7L, TAF9B, TASL, TBC1D25, TBC1D8B, TBL1X, TBX22, TCEAL1, TCEAL2, TCEAL3, TCEAL4, TCEAL5, TCEAL6, TCEAL7, TCEAL8, TCEAL9, TCEANC, TCP11X1, TCP11X2, TENM1, TENT5D, TEX11, TEX13A, TEX13B, TEX28, TFDP3, TFE3, TGIF2LX, THOC2, TIMM17B, TIMM8A, TIMP1, TKTL1, TLR7, TLR8, TMEM164, TMEM185A, TMEM187, TMEM255A, TMEM31, TMEM35A, TMEM47, TMLHE, TMSB15A, TMSB15B, TMSB4X, TNMD, TRAPPC2, TREX2, TRMT2B, TRO, TRPC5, TSC22D3, TSPAN6, TSPAN7, TSPYL2, TSR2, TXLNG, UBA1, UBE2A, UBE2NL, UBL4A, UBQLN2, UPF3B, UPRT, USP11, USP26, USP27X, USP51, USP9X, UTP14A, UXT, VAMP7, VBP1, VCF2, VCX, VCX2, VCX3A, VCX3B, VEGFD, VGLL1, VMA21, VSIG1, VSIG4, WAS, WDR13, WDR44, WDR45, WNK3, WWC3, XAGE1A, XAGE1B, XAGE2, XAGE3, XAGE5, XG, XIAP, XK, XKRX, XPNPEP2, YIPF6, YY2, ZBED1, ZBTB33, ZC3H12B, ZC4H2, ZCCHC12, ZCCHC13, ZCCHC18, ZDHHC15, ZDHHC9, ZFP92, ZFX, ZIC3, ZMAT1, ZMYM3, ZNF157, ZNF182, ZNF185, ZNF275, ZNF280C, ZNF41, ZNF449, ZNF630, ZNF674, ZNF711, ZNF75D, ZNF81, ZRSR2, ZXDA, ZXDB

Column: NIHMS905235-supplement-supp_table12.xlsx-Suppl_Table_12-Unnamed_1
Genes (56): ABCB7, ARAF, ARHGAP4, ARMCX4, ARSD, ASMTL, ATG4A, ATP11C, ATP6AP2, ATP7A, ATRX, C1GALT1C1, CD99, CDKL5, CHM, CSF2RA, CXorf38, CYSLTR1, DHRSX, DIAPH2, DOCK11, EBP, EMD, FHL1, FLNA, GPR174, GRIPAP1, HCFC1, HTATSF1, IL3RA, IRAK1, KRABD4, LAMP2, MAGED2, MAP7D3, MMGT1, MSL3, P2RY8, PDK3, PHF8, PIN4, PIR, PJA1, PLS3, PRPS2, PUDP, RBM3, SLC25A6, SLC9A6, TBC1D25, TIMP1, TXLNG, UBA1, WDR44, ZBED1, ZNF711

Column: NIHMS905235-supplement-supp_table12.xlsx-Suppl_Table_12-Unnamed_2
Genes (57): ABCB7, ARAF, ARHGAP4, ARMCX4, ARSD, ASMTL, ATG4A, ATP11C, ATP6AP2, ATP7A, ATRX, C1GALT1C1, CCNQ, CD99, CDKL5, CHM, CSF2RA, CXorf38, CYSLTR1, DHRSX, DIAPH2, DOCK11, EBP, EMD, FHL1, FLNA, GPR174, GRIPAP1, HCFC1, HTATSF1, IL3RA, IRAK1, KRABD4, LAMP2, MAGED2, MAP7D3, MMGT1, MSL3, P2RY8, PDK3, PHF8, PIN4, PIR, PJA1, PLS3, PRPS2, PUDP, RBM3, SLC25A6, SLC9A6, TBC1D25, TIMP1, TXLNG, UBA1, WDR44, ZBED1, ZNF711

Column: NIHMS905235-supplement-supp_table6.xlsx-Suppl_Table_6-Unnamed_1
Genes (179): ABCD1, ACOT9, AKAP17A, AMOT, ANOS1, AP1S2, APOO, ARHGAP4, ARHGAP6, ARMCX4, ARSD, ARSL, ASMTL, ATP6AP1, ATP6AP2, ATRX, BCORL1, BEX2, BEX4, BGN, BRCC3, BTK, CA5B, CD99, CDK16, CENPI, CETN2, CFP, CHRDL1, CLCN5, CLDN2, CLIC2, COL4A6, CYBB, DHRSX, DLG3, DMD, DNASE1L1, EIF2S3, ELF4, ELK1, F8, FAAH2, FAM199X, FAM3A, FHL1, FLNA, FRMPD3, FUNDC2, GAB3, GABRE, GDI1, GLA, GPC4, GPM6B, GRIPAP1, GSPT2, GTPBP6, GYG2, HCFC1, HMGB3, HNRNPH2, HS6ST2, HUWE1, IDS, IL3RA, IRAK1, JADE3, KLF8, KLHL4, LAMP2, LDOC1, LRCH2, MAGED1, MAOA, MAP7D3, MECP2, MED12, MED14, MID1, MMGT1, MOSPD1, MPP1, MTMR1, MXRA5, NAA10, NALF2, NAP1L2, NAP1L3, NLGN4X, NONO, NSDHL, NUDT10, NUP62CL, NXF3, OCRL, OFD1, OPHN1, P2RY8, PCSK1N, PDZD4, PHF6, PHKA2, PIGA, PIR, PLCXD1, PLXNB3, PNPLA4, POF1B, PPP2R3B, PRKX, PRRG3, PTCHD1, PUDP, RAB39B, RBBP7, RBM3, RBM41, RENBP, REPS2, RIBC1, RPGR, RPL10, RPS4X, RPS6KA3, RTL8A, RTL8B, SASH3, SLC10A3, SLC25A43, SLC25A6, SLC35A2, SLC6A14, SMARCA1, SMC1A, SMIM10, SMS, SNX12, SOWAHD, SPIN2B, SPIN4, SPRY3, SRPK3, SSR4, STARD8, STEEP1, STS, TAF1, TBC1D25, TBL1X, TCEAL4, TCEANC, TIMM17B, TIMP1, TMEM164, TMEM187, TMEM47, TMSB4X, TRAPPC2, TRMT2B, TSR2, UBA1, USP11, USP9X, VBP1, VMA21, WDR13, WWC3, XIAP, ZBED1, ZBTB33, ZC4H2, ZDHHC9, ZFX, ZNF275, ZNF449, ZNF75D, ZRSR2, ZXDB

Column: NIHMS905235-supplement-supp_table11.xlsx-Suppl_Table_11-Unnamed_0
Genes (6): ATP6AP2, CHM, FHL1, PHF8, RBMX2, RPL36A

Column: NIHMS905235-supplement-supp_table14.xlsx-Suppl_Table_14-Antigen
Genes (5): CD14, CD19, IL3RA, NCAM1, THBD

Column: NIHMS905235-supplement-supp_table13.xlsx-Suppl_Table_13-Gene_name
Genes (623): ABCB7, ABCD1, ACE2, ACOT9, ACSL4, ADGRG2, ADGRG4, AFF2, AGTR2, AIFM1, AKAP14, AKAP17A, ALAS2, ALG13, AMER1, AMMECR1, AMOT, ANOS1, AP1S2, APEX2, APLN, APOO, APOOL, AR, ARAF, ARHGAP36, ARHGAP4, ARHGAP6, ARHGEF6, ARHGEF9, ARMCX1, ARMCX2, ARMCX3, ARMCX4, ARMCX5, ARMCX6, ARR3, ARSD, ARSF, ARSH, ARSL, ARX, ASB11, ASB12, ASB9, ASMT, ASMTL, ATG4A, ATP11C, ATP1B4, ATP2B3, ATP6AP1, ATP6AP2, ATP7A, ATRX, AVPR2, AWAT1, AWAT2, BCAP31, BCLAF3, BCOR, BCORL1, BEND2, BEX1, BEX2, BEX3, BEX4, BEX5, BGN, BMX, BRCC3, BRWD3, BTK, C1GALT1C1, CA5B, CACNA1F, CAPN6, CASK, CCDC120, CCDC160, CCDC22, CCNB3, CCNQ, CD40LG, CD99, CD99L2, CDK16, CDKL5, CDX4, CENPI, CETN2, CFAP47, CFP, CHIC1, CHM, CHRDL1, CHST7, CITED1, CLCN4, CLCN5, CLDN2, CLIC2, CLTRN, CNKSR2, COL4A5, COL4A6, COX7B, CSF2RA, CSTF2, CTAG2, CTPS2, CUL4B, CXCR3, CXorf38, CXorf65, CYBB, CYSLTR1, DACH2, DCAF12L1, DCAF12L2, DCX, DDX3X, DGAT2L6, DHRSX, DIAPH2, DIPK2B, DKC1, DLG3, DMD, DMRTC1, DMRTC1B, DNAAF6, DNASE1L1, DOCK11, DRP2, DUSP9, DYNLT3, EBP, EDA, EDA2R, EFHC2, EFNB1, EGFL6, EIF1AX, EIF2S3, ELF4, ELK1, EMD, ENOX2, EOLA1, EOLA2, ERAS, ERCC6L, EZHIP, F8, F8A1, F9, FAAH2, FAM120C, FAM133A, FAM156A, FAM156B, FAM199X, FAM3A, FAM50A, FAM9B, FAM9C, FANCB, FATE1, FGD1, FGF13, FGF16, FHL1, FLNA, FMR1, FOXO4, FOXP3, FRMD7, FRMPD3, FRMPD4, FTSJ1, FUNDC1, FUNDC2, G6PD, GAB3, GABRA3, GABRE, GABRQ, GAGE10, GATA1, GCNA, GDI1, GDPD2, GEMIN8, GJB1, GK, GLA, GLOD5, GLRA2, GLUD2, GNL3L, GPC3, GPC4, GPKOW, GPM6B, GPR143, GPR173, GPR174, GPR34, GPR50, GPR82, GPRASP1, GPRASP2, GPRASP3, GRIA3, GRIPAP1, GRPR, GSPT2, GTPBP6, GYG2, HAUS7, HCCS, HCFC1, HDAC6, HDAC8, HDX, HEPH, HMGB3, HMGN5, HNRNPH2, HPRT1, HS6ST2, HSD17B10, HTATSF1, HTR2C, HUWE1, IDH3G, IDS, IGBP1, IGSF1, IKBKG, IL13RA1, IL13RA2, IL1RAPL1, IL1RAPL2, IL2RG, IL3RA, IL9R, INTS6L, IQSEC2, IRAK1, ITGB1BP2, ITIH6, ITM2A, JADE3, KCND1, KDM5C, KDM6A, KIAA1210, KIF4A, KLF8, KLHL13, KLHL15, KLHL34, KLHL4, KRABD4, L1CAM, LAGE3, LAMP2, LANCL3, LAS1L, LDOC1, LHFPL1, LONRF3, LPAR4, LRCH2, MAGEB17, MAGEC1, MAGEC3, MAGED1, MAGED2, MAGEE1, MAGEE2, MAGEH1, MAGIX, MAGT1, MAMLD1, MAOA, MAOB, MAP3K15, MAP7D2, MAP7D3, MBNL3, MBTPS2, MCF2, MCTS1, MECP2, MED12, MED14, MID1, MID1IP1, MID2, MMGT1, MORC4, MORF4L2, MOSPD1, MOSPD2, MPP1, MSL3, MSN, MTCP1, MTM1, MTMR1, MTMR8, MXRA5, NAA10, NALF2, NAP1L2, NAP1L3, NDP, NDUFA1, NDUFB11, NEXMIF, NHS, NHSL2, NKAP, NKRF, NLGN3, NLGN4X, NONO, NOX1, NR0B1, NRK, NSDHL, NUDT10, NUDT11, NUP62CL, NXF2, NXF2B, NXF3, NXT2, OCRL, OFD1, OGT, OPHN1, OTC, OTUD5, P2RY10, P2RY4, P2RY8, PABIR2, PABIR3, PABPC1L2A, PABPC1L2B, PABPC5, PAGE2B, PAGE4, PAK3, PBDC1, PCDH11X, PCDH19, PCSK1N, PCYT1B, PDHA1, PDK3, PDZD11, PDZD4, PFKFB1, PGAM4, PGK1, PGRMC1, PHEX, PHF6, PHF8, PHKA1, PHKA2, PIGA, PIM2, PIN4, PIR, PJA1, PLAC1, PLCXD1, PLP1, PLP2, PLS3, PLXNA3, PLXNB3, PNCK, PNMA3, PNMA5, PNMA6A, PNPLA4, POF1B, POLA1, PORCN, POU3F4, PPEF1, PPP1R3F, PPP2R3B, PQBP1, PRAF2, PRDX4, PRICKLE3, PRKX, PRPS1, PRPS2, PRR32, PRRG1, PRRG3, PSMD10, PTCHD1, PUDP, PWWP3B, RAB33A, RAB39B, RAB40A, RAB41, RAB9A, RAB9B, RADX, RAI2, RAP2C, RBBP7, RBM10, RBM3, RBM41, RBMX, RBMX2, RENBP, REPS2, RGN, RHOXF1, RIBC1, RLIM, RNF128, RP2, RPA4, RPGR, RPL10, RPL36A, RPL39, RPS4X, RPS6KA3, RPS6KA6, RRAGB, RS1, RTL3, RTL4, RTL5, RTL8A, RTL8B, RTL8C, RTL9, SAGE1, SASH3, SAT1, SATL1, SCML1, SCML2, SERPINA7, SERTM2, SH2D1A, SH3BGRL, SH3KBP1, SHOX, SHROOM2, SHROOM4, SLC10A3, SLC16A2, SLC25A14, SLC25A43, SLC25A5, SLC25A53, SLC25A6, SLC35A2, SLC38A5, SLC6A14, SLC6A8, SLC7A3, SLC9A6, SLC9A7, SLITRK2, SLITRK4, SMARCA1, SMC1A, SMIM10, SMPX, SMS, SNX12, SOWAHD, SOX3, SPIN2A, SPIN2B, SPIN3, SPIN4, SPRY3, SRPK3, SRPX, SRPX2, SSR4, SSX1, STAG2, STARD8, STEEP1, STK26, STS, SUV39H1, SYAP1, SYN1, SYP, SYTL4, SYTL5, TAB3, TAF1, TAF7L, TAF9B, TASL, TBC1D25, TBC1D8B, TBL1X, TBX22, TCEAL2, TCEAL3, TCEAL4, TCEAL5, TCEAL6, TCEAL7, TCEAL8, TCEAL9, TCEANC, TENM1, TEX11, TFE3, THOC2, TIMM17B, TIMM8A, TIMP1, TKTL1, TLR7, TLR8, TMEM164, TMEM185A, TMEM187, TMEM255A, TMEM35A, TMEM47, TMLHE, TMSB15A, TMSB15B, TMSB4X, TNMD, TRAPPC2, TREX2, TRMT2B, TRO, TRPC5, TSC22D3, TSPAN6, TSPAN7, TSPYL2, TSR2, TXLNG, UBA1, UBE2A, UBL4A, UBQLN2, UPF3B, UPRT, USP11, USP27X, USP51, USP9X, UTP14A, UXT, VAMP7, VBP1, VCF2, VEGFD, VGLL1, VMA21, VSIG1, VSIG4, WAS, WDR13, WDR44, WDR45, WNK3, WWC3, XG, XIAP, XK, XKRX, XPNPEP2, YIPF6, ZBED1, ZBTB33, ZC3H12B, ZC4H2, ZCCHC12, ZCCHC18, ZDHHC15, ZDHHC9, ZFP92, ZFX, ZIC3, ZMAT1, ZMYM3, ZNF157, ZNF182, ZNF185, ZNF275, ZNF280C, ZNF41, ZNF449, ZNF630, ZNF674, ZNF711, ZNF75D, ZNF81, ZRSR2, ZXDA, ZXDB

Column: NIHMS905235-supplement-supp_table1.xlsx-Suppl_Table_1-Gencode_v19
Genes (577): ABCB7, ABCD1, ACE2, ACOT9, ACSL4, ADGRG2, ADGRG4, AFF2, AGTR2, AIFM1, AKAP14, AKAP17A, AKAP4, ALAS2, ALG13, AMER1, AMMECR1, AMOT, ANOS1, AP1S2, APEX2, APLN, APOO, APOOL, AR, ARAF, ARHGAP36, ARHGAP4, ARHGAP6, ARHGEF6, ARHGEF9, ARL13A, ARMCX1, ARMCX2, ARMCX3, ARMCX4, ARMCX6, ARR3, ARSD, ARSF, ARSH, ARSL, ASB11, ASB12, ASB9, ASMT, ASMTL, ATG4A, ATP11C, ATP1B4, ATP2B3, ATP6AP1, ATP6AP2, ATP7A, ATRX, ATXN3L, AVPR2, AWAT1, BCAP31, BCLAF3, BCOR, BCORL1, BEND2, BEX2, BEX3, BEX4, BGN, BMX, BRCC3, BRS3, BRWD3, BTK, C1GALT1C1, CA5B, CACNA1F, CAPN6, CASK, CCDC120, CCDC22, CCNB3, CCNQ, CD40LG, CD99, CD99L2, CDK16, CDKL5, CENPI, CEP290, CETN2, CFAP47, CFP, CHIC1, CHM, CHRDL1, CHST7, CITED1, CLCN4, CLCN5, CLDN2, CLIC2, CLTRN, CMC4, CNGA2, CNKSR2, COL4A5, COL4A6, COX7B, CPXCR1, CSAG1, CSF2RA, CSTF2, CTPS2, CUL4B, CXCR3, CXorf38, CXorf58, CXorf65, CXorf66, CYBB, CYLC1, CYSLTR1, DACH2, DCX, DDX3X, DGAT2L6, DGKK, DHRSX, DIAPH2, DIPK2B, DKC1, DLG3, DMD, DNAAF6, DNASE1L1, DOCK11, DRP2, DUSP9, DYNLT3, EDA, EDA2R, EFHC2, EFNB1, EGFL6, EIF1AX, EIF2S3, ELF4, ELK1, ENOX2, EOLA1, EOLA2, ERCC6L, EZHIP, F8, F8A1, F9, FAAH2, FAM120C, FAM133A, FAM156A, FAM199X, FAM3A, FAM50A, FAM9B, FAM9C, FANCB, FGD1, FGF13, FHL1, FLNA, FMR1, FMR1NB, FOXO4, FOXP3, FRMD7, FRMPD3, FRMPD4, FTSJ1, FUNDC1, FUNDC2, G6PD, GAB3, GABRA3, GABRE, GATA1, GCNA, GDI1, GEMIN8, GK, GLA, GLRA2, GLUD2, GNL3L, GPC3, GPC4, GPKOW, GPM6B, GPR143, GPR173, GPR174, GPR34, GPRASP1, GPRASP2, GPRASP3, GRIA3, GRIPAP1, GRPR, GSPT2, GTPBP6, GUCY2F, GYG2, HAUS7, HCCS, HCFC1, HDAC6, HDAC8, HDX, HEPH, HMGB3, HMGN5, HNRNPH2, HPRT1, HS6ST2, HSD17B10, HTATSF1, HTR2C, HUWE1, IDH3G, IDS, IGBP1, IGSF1, IKBKG, IL13RA1, IL1RAPL1, IL1RAPL2, IL3RA, IL9R, INTS6L, IQSEC2, IRAK1, ITGB1BP2, ITM2A, JADE3, KCND1, KCNE5, KDM5C, KDM6A, KIAA1210, KIF4A, KLF8, KLHL13, KLHL15, KLHL4, KRABD4, L1CAM, LAGE3, LAMP2, LANCL3, LAS1L, LDOC1, LHFPL1, LONRF3, LPAR4, LRCH2, MAGEA11, MAGEA12, MAGEA4, MAGEA8, MAGEB16, MAGEB18, MAGEB3, MAGEC3, MAGED1, MAGED2, MAGEE1, MAGEH1, MAGIX, MAGT1, MAMLD1, MAOA, MAOB, MAP3K15, MAP7D2, MAP7D3, MBNL3, MBTPS2, MCF2, MCTS1, MECP2, MED12, MED14, MID1, MID1IP1, MID2, MMGT1, MORC4, MORF4L2, MOSPD1, MOSPD2, MPC1L, MPP1, MSL3, MSN, MTCP1, MTM1, MTMR1, MTMR8, MXRA5, NAA10, NAP1L2, NAP1L3, NDP, NDUFA1, NDUFB11, NEXMIF, NHS, NHSL2, NKAP, NKRF, NLGN3, NLGN4X, NONO, NOX1, NR0B1, NRK, NSDHL, NUDT10, NUDT11, NUP62CL, NXF3, NXT2, NYX, OCRL, OFD1, OGT, OPHN1, OTC, OTUD5, P2RY10, P2RY4, P2RY8, PABIR2, PABIR3, PAK3, PASD1, PBDC1, PCDH11X, PCDH19, PCYT1B, PDHA1, PDK3, PDZD4, PFKFB1, PGK1, PGRMC1, PHEX, PHF6, PHF8, PHKA1, PHKA2, PIGA, PIM2, PIN4, PIR, PJA1, PLAC1, PLCXD1, PLP1, PLP2, PLS3, PLXNA3, PLXNB3, PNCK, PNMA3, PNMA5, PNMA6A, PNPLA4, POF1B, POLA1, PORCN, PPEF1, PPP1R3F, PPP2R3B, PPP4R3C, PQBP1, PRAF2, PRDX4, PRICKLE3, PRKX, PRPS1, PRPS2, PRR32, PRRG1, PSMD10, PTCHD1, PUDP, PWWP3B, RAB33A, RAB39B, RAB40A, RAB41, RAB9A, RAB9B, RADX, RAI2, RAP2C, RBBP7, RBM10, RBM3, RBM41, RBMX, RBMX2, RENBP, REPS2, RGN, RHOXF2, RIBC1, RIPPLY1, RLIM, RNF113A, RP2, RPGR, RPL10, RPL36A, RPL36A-HNRNPH2, RPL39, RPS4X, RPS6KA3, RPS6KA6, RRAGB, RS1, RTL4, RTL5, RTL8A, RTL8C, RTL9, S100G, SASH3, SAT1, SATL1, SCML1, SCML2, SH2D1A, SH3BGRL, SH3KBP1, SHOX, SHROOM2, SHROOM4, SLC10A3, SLC16A2, SLC25A14, SLC25A43, SLC25A5, SLC25A53, SLC25A6, SLC35A2, SLC38A5, SLC6A14, SLC9A6, SLC9A7, SLITRK2, SMARCA1, SMC1A, SMIM10, SMPX, SMS, SNX12, SPIN2A, SPIN3, SPIN4, SPRY3, SRPK3, SRPX, SRPX2, SSR4, STAG2, STARD8, STEEP1, STK26, STS, SUV39H1, SYAP1, SYN1, SYP, SYTL4, SYTL5, TAB3, TAF1, TAF7L, TASL, TBC1D25, TBC1D8B, TBL1X, TCEAL1, TCEAL2, TCEAL4, TCEAL7, TCEAL9, TCEANC, TENM1, TFE3, THOC2, TIMM17B, TIMM8A, TIMP1, TKTL1, TLR7, TMEM164, TMEM185A, TMEM187, TMEM255A, TMEM35A, TMLHE, TMSB15A, TMSB15B, TRAPPC2, TREX2, TRMT2B, TRO, TRPC5, TSC22D3, TSPAN6, TSPAN7, TSPYL2, TSR2, TXLNG, UBA1, UBE2A, UBL4A, UBQLN2, UPF3B, UPRT, USP11, USP9X, UTP14A, UXT, VAMP7, VBP1, VCF2, VEGFD, VGLL1, VMA21, VSIG4, WAS, WDR13, WDR44, WDR45, WNK3, WWC3, XG, XIAP, XK, XKRX, XPNPEP2, YIPF6, ZBED1, ZBTB33, ZC3H12B, ZC4H2, ZCCHC18, ZDHHC15, ZDHHC9, ZFX, ZMAT1, ZMYM3, ZNF157, ZNF182, ZNF185, ZNF275, ZNF280C, ZNF41, ZNF449, ZNF630, ZNF674, ZNF711, ZNF75D, ZNF81, ZRSR2

Column: NIHMS905235-supplement-supp_table1.xlsx-Suppl_Table_1-Cotton_et_al
Genes (478): ABCB7, ABCD1, ACE2, ACOT9, ACSL4, ADGRG2, ADGRG4, AFF2, AGTR2, AIFM1, AKAP14, AKAP4, ALAS2, ALG13, AMER1, AMMECR1, AMOT, ANOS1, AP1S2, APEX2, APLN, APOO, APOOL, AR, ARAF, ARHGAP4, ARHGAP6, ARHGEF6, ARHGEF9, ARL13A, ARMCX1, ARMCX2, ARMCX3, ARMCX4, ARR3, ARSD, ARSF, ARSH, ARSL, ASB11, ASB9, ASMT, ASMTL, ATG4A, ATP11C, ATP1B4, ATP2B3, ATP6AP1, ATP6AP2, ATXN3L, AVPR2, AWAT1, BCAP31, BCLAF3, BCOR, BCORL1, BEND2, BGN, BMX, BRCC3, BRWD3, BTK, CA5B, CACNA1F, CAPN6, CASK, CCDC22, CCNB3, CCNQ, CD40LG, CD99, CD99L2, CDK16, CDKL5, CENPI, CETN2, CFAP47, CFP, CHIC1, CHM, CHRDL1, CHST7, CLCN4, CLCN5, CLIC2, CLTRN, CNGA2, CNKSR2, COL4A5, COL4A6, CPXCR1, CSAG1, CSF2RA, CSTF2, CTPS2, CUL4B, CXorf38, CXorf58, CXorf65, CXorf66, CYBB, CYLC1, CYSLTR1, DACH2, DCX, DDX3X, DGAT2L6, DGKK, DHRSX, DIAPH2, DIPK2B, DLG3, DMD, DNAAF6, DNASE1L1, DOCK11, DRP2, DYNLT3, EDA, EDA2R, EFHC2, EFNB1, EGFL6, EIF1AX, EIF2S3, ELF4, ELK1, ENOX2, EOLA1, F8, F9, FAAH2, FAM120C, FAM133A, FAM199X, FAM50A, FAM9B, FAM9C, FANCB, FGD1, FGF13, FHL1, FLNA, FMR1, FMR1NB, FOXP3, FRMD7, FRMPD4, FTSJ1, FUNDC1, FUNDC2, G6PD, GAB3, GABRA3, GABRE, GEMIN8, GK, GLA, GLRA2, GNL3L, GPC3, GPC4, GPKOW, GPM6B, GPR143, GPR173, GPR174, GPRASP1, GPRASP3, GRIA3, GRIPAP1, GRPR, GTPBP6, GUCY2F, GYG2, HAUS7, HCFC1, HDAC6, HDAC8, HDX, HEPH, HMGN5, HNRNPH2, HPRT1, HS6ST2, HTATSF1, HTR2C, HUWE1, IDH3G, IDS, IGBP1, IGSF1, IL13RA1, IL1RAPL1, IL1RAPL2, IL3RA, IL9R, INTS6L, IQSEC2, IRAK1, ITM2A, JADE3, KCND1, KDM5C, KDM6A, KIAA1210, KIF4A, KLF8, KLHL13, KLHL15, KLHL4, KRABD4, L1CAM, LAMP2, LANCL3, LAS1L, LHFPL1, LONRF3, LRCH2, MAGEA11, MAGEA12, MAGEA4, MAGEB16, MAGEB18, MAGEB3, MAGEC3, MAGED1, MAGED2, MAGIX, MAMLD1, MAOA, MAOB, MAP3K15, MAP7D2, MAP7D3, MBNL3, MBTPS2, MCF2, MCTS1, MECP2, MED12, MED14, MID1, MID2, MMGT1, MORC4, MORF4L2, MOSPD1, MOSPD2, MPP1, MSL3, MSN, MTM1, MTMR1, MTMR8, MXRA5, NAA10, NDP, NDUFA1, NEXMIF, NHS, NHSL2, NKAP, NKRF, NLGN3, NLGN4X, NOX1, NR0B1, NRK, NSDHL, NUDT10, NUP62CL, NXT2, NYX, OCRL, OFD1, OGT, OPHN1, OTC, OTUD5, P2RY10, P2RY4, P2RY8, PABIR3, PAK3, PASD1, PBDC1, PCDH11X, PCDH19, PCYT1B, PDHA1, PDK3, PDZD4, PFKFB1, PGK1, PGRMC1, PHEX, PHF6, PHF8, PHKA1, PHKA2, PIGA, PIM2, PIN4, PIR, PJA1, PLAC1, PLCXD1, PLP1, PLP2, PLS3, PLXNA3, PLXNB3, PNCK, PNMA3, PNMA5, PNPLA4, POF1B, POLA1, PORCN, PPEF1, PPP1R3F, PPP2R3B, PPP4R3C, PQBP1, PRDX4, PRICKLE3, PRKX, PRPS2, PRR32, PRRG1, PSMD10, PTCHD1, PUDP, RAB33A, RAB39B, RAB40A, RAB41, RAB9A, RADX, RAI2, RBBP7, RBM10, RBM3, RBM41, RBMX2, RENBP, REPS2, RGN, RIBC1, RLIM, RP2, RPGR, RPL10, RPL36A, RPL39, RPS4X, RPS6KA3, RPS6KA6, RRAGB, RS1, RTL4, RTL9, SASH3, SAT1, SCML1, SCML2, SH2D1A, SH3BGRL, SH3KBP1, SHROOM2, SHROOM4, SLC16A2, SLC25A14, SLC25A43, SLC25A5, SLC25A53, SLC35A2, SLC38A5, SLC6A14, SLC9A6, SLC9A7, SMARCA1, SMC1A, SMPX, SMS, SNX12, SPIN2A, SPIN3, SPRY3, SRPX, SRPX2, SSR4, STAG2, STARD8, STEEP1, STK26, STS, SYAP1, SYN1, SYP, SYTL4, SYTL5, TAB3, TAF1, TAF7L, TASL, TBC1D25, TBC1D8B, TBL1X, TCEAL4, TCEANC, TENM1, THOC2, TKTL1, TLR7, TMEM164, TMEM185A, TMEM187, TMEM255A, TMLHE, TRAPPC2, TRMT2B, TRO, TRPC5, TSC22D3, TSPAN6, TSPAN7, TSPYL2, TSR2, TXLNG, UBA1, UBE2A, UBL4A, UPF3B, UPRT, USP11, USP9X, UTP14A, UXT, VAMP7, VBP1, VCF2, VEGFD, VGLL1, VMA21, VSIG4, WDR13, WDR44, WNK3, WWC3, XG, XIAP, XK, XKRX, XPNPEP2, YIPF6, ZBTB33, ZC3H12B, ZC4H2, ZDHHC15, ZDHHC9, ZFX, ZMAT1, ZMYM3, ZNF157, ZNF182, ZNF185, ZNF275, ZNF280C, ZNF41, ZNF449, ZNF630, ZNF674, ZNF711, ZNF75D, ZNF81, ZRSR2

Column: NIHMS905235-supplement-supp_table1.xlsx-Suppl_Table_1-Unnamed_11
Genes (307): ABCB7, ABCD1, ACOT9, ACSL4, AKAP17A, ALAS2, AMOT, ANOS1, APEX2, APLN, APOOL, ARAF, ARHGAP4, ARHGEF6, ARMCX1, ARMCX2, ARR3, ARSD, ARSL, ASB11, ASB12, ASMTL, ATG4A, ATP2B3, ATP6AP2, ATP7A, ATRX, AVPR2, BCLAF3, BEX2, BEX3, BEX4, BRCC3, BRS3, BTK, C1GALT1C1, CACNA1F, CCDC120, CCDC22, CCNB3, CD40LG, CD99, CDK16, CENPI, CETN2, CFP, CHIC1, CHRDL1, CHST7, CITED1, CLCN5, CLDN2, CLIC2, CLTRN, COL4A6, COX7B, CSTF2, CUL4B, CXCR3, DDX3X, DHRSX, DKC1, DLG3, DRP2, DUSP21, DUSP9, DYNLT3, EDA, EDA2R, EFNB1, EIF1AX, EIF2S3, ELF4, ELK1, ENOX2, F8, F8A1, FAM3A, FAM9C, FANCB, FGD1, FLNA, FMR1, FOXO4, FOXP3, FTSJ1, FUNDC1, G6PD, GABRE, GATA1, GCNA, GEMIN8, GK, GLA, GLRA2, GLUD1, GPC4, GPKOW, GPR143, GPR173, GPR34, GPRASP2, GRIPAP1, GRPR, GSPT2, GTPBP6, GYG2, HCCS, HCFC1, HDAC6, HMGB3, HNRNPH2, HPRT1, HSD17B10, HTATSF1, HUWE1, IDH3G, IKBKG, IL13RA1, IL9R, INTS6L, IRAK1, ITGB1BP2, ITM2A, KCND1, KCNE5, KIF4A, KLF8, KLHL13, KLHL15, L1CAM, LAGE3, LDOC1, LHFPL1, LONRF3, LPAR4, LRCH2, MAGEA8, MAGED2, MAGEE1, MAGEH1, MAOA, MCTS1, MECP2, MED12, MED14, MORC4, MORF4L2, MOSPD2, MSL3, MTCP1, NAP1L2, NAP1L3, NDUFB11, NEXMIF, NHS, NKAP, NKRF, NONO, NSDHL, NUDT10, NUDT11, NXF3, NXT2, OCRL, OFD1, OGT, PAK3, PBDC1, PCYT1B, PGK1, PGRMC1, PHEX, PHF6, PHKA1, PHKA2, PIGA, PIM2, PIN4, PIR, PJA1, PLAC1, PLCXD1, PLP1, PLP2, PLXNA3, PNMA5, PNMA6A, PNPLA4, PORCN, PPP2R3B, PRAF2, PRDX4, PRICKLE3, PRPS1, PRPS2, PRRG1, PSMD10, RAB39B, RAB40A, RAB9A, RAB9B, RAI2, RBBP7, RBM10, RBM3, RBMX, RBMX2, RENBP, REPS2, RGN, RIBC1, RLIM, RP2, RPL10, RPL36A, RPL39, RPS4X, RPS6KA3, RRAGB, RS1, RTL5, RTL8C, S100G, SASH3, SAT1, SATL1, SCML1, SH3KBP1, SHOX, SLC10A3, SLC16A2, SLC25A14, SLC25A5, SLC25A6, SLC35A2, SLC38A5, SLC9A6, SLITRK2, SMARCA1, SMC1A, SMS, SNX12, SPIN2A, SPRY3, SRPX2, SSR4, STAG2, STARD8, STK26, SUV39H1, SYAP1, SYN1, SYP, SYTL4, SYTL5, TAB3, TAF1, TBC1D25, TBL1X, TCEAL1, TCEAL2, TCEAL9, TENM1, TFE3, THOC2, TIMM17B, TIMM8A, TIMP1, TKTL1, TMLHE, TRAPPC2, TREX2, TRO, TRPC5, TSC22D3, TSPAN6, TSPAN7, TSR2, UBE2A, UBL4A, UBQLN2, UPF3B, USP11, UTP14A, VAMP7, VBP1, WAS, WDR13, WDR45, XG, XIAP, XPNPEP2, YY2, ZBED1, ZBTB33, ZC4H2, ZDHHC9, ZFX, ZMYM3, ZNF157, ZNF182, ZNF185, ZNF275, ZNF41, ZNF75D, ZNF81

Column: NIHMS905235-supplement-supp_table3.xlsx-Suppl_Table_3-Gene_name
Genes (6): ALG13, CHM, DIPK2B, IL9R, NAA10, ZMAT1

Column: NIHMS905235-supplement-supp_table5.xlsx-Suppl_Table_5-Gene_name
Genes (209): ABCD1, ACOT9, AKAP17A, ALG13, AMOT, ANOS1, AP1S2, APOO, ARHGAP4, ARHGAP6, ARMCX4, ARSD, ARSL, ASMTL, ATP6AP1, ATP6AP2, ATRX, BCORL1, BEX2, BEX4, BGN, BRCC3, BTK, CA5B, CD99, CDK16, CENPI, CETN2, CFP, CHRDL1, CLCN5, CLDN2, CLIC2, COL4A6, CXorf38, CXorf58, CXorf65, CYBB, DHRSX, DLG3, DMD, DNASE1L1, EGFL6, EIF2S3, ELF4, ELK1, F8, FAAH2, FAM199X, FAM3A, FANCB, FHL1, FLNA, FRMPD3, FUNDC2, GAB3, GABRE, GDI1, GK, GLA, GPC4, GPM6B, GRIPAP1, GSPT2, GTPBP6, GYG2, HCFC1, HMGB3, HNRNPH2, HS6ST2, HUWE1, IDS, IL3RA, IRAK1, JADE3, KLF8, KLHL4, LAMP2, LDOC1, LRCH2, MAGED1, MAOA, MAP7D3, MCTS1, MECP2, MED12, MED14, MID1, MMGT1, MOSPD1, MPP1, MTMR1, MXRA5, NAA10, NALF2, NAP1L2, NAP1L3, NLGN4X, NONO, NSDHL, NUDT10, NUP62CL, NXF3, OCRL, OFD1, OPHN1, OTC, P2RY8, PABPC5, PCSK1N, PDK3, PDZD4, PHEX, PHF6, PHKA2, PIGA, PIR, PLCXD1, PLXNB3, PNMA3, PNPLA4, POF1B, POLA1, PPP2R3B, PRKX, PRRG3, PTCHD1, PUDP, RAB39B, RBBP7, RBM3, RBM41, RENBP, REPS2, RGN, RIBC1, RPGR, RPL10, RPS4X, RPS6KA3, RTL8A, RTL8B, SASH3, SAT1, SLC10A3, SLC25A43, SLC25A53, SLC25A6, SLC35A2, SLC6A14, SLC9A7, SLITRK2, SLITRK4, SMARCA1, SMC1A, SMIM10, SMS, SNX12, SOWAHD, SPIN2B, SPIN4, SPRY3, SRPK3, SSR4, STARD8, STEEP1, STS, SYTL5, TAF1, TBC1D25, TBC1D8B, TBL1X, TCEAL3, TCEAL4, TCEANC, TIMM17B, TIMP1, TKTL1, TLR7, TMEM164, TMEM187, TMEM47, TMSB15B, TMSB4X, TRAPPC2, TRMT2B, TSPAN6, TSR2, UBA1, USP11, USP9X, VBP1, VMA21, WDR13, WWC3, XIAP, YY2, ZBED1, ZBTB33, ZC4H2, ZDHHC9, ZFX, ZNF185, ZNF275, ZNF449, ZNF711, ZNF75D, ZRSR2, ZXDB
